Gene lists read by software from the paper's tables and supplementary files (Rummagene). Names were converted to human gene symbols, whatever the organism studied; row order is not kept.

Genes (6): IL6 GAPDH IL4 TNF IL10 TLR4
Column: v1.xml-TABLE_1-Target

Paper: PMC2938042
